Gene lists read by software from the paper's tables and supplementary files (Rummagene). Names were converted to human gene symbols, whatever the organism studied; row order is not kept.

Genes (7): NR2F2, CLOCK, KDM4A, BRD4, OLIG2, CHD4, BCL11A
Column: Supplemental_Fig_4.pdf-1-RB1

Genes (41): CREB1, NFIB, ZKSCAN1, CREM, NR2F1, MEF2A, ZSCAN29, ZNF24, ASCL1, TBR1, CLOCK, EGR1, SP4, ZNF384, MITF, GATA4, RELB, ATF7, MAZ, ZBTB7B, NR3C1, BHLHE41, KLF16, NFIC, ZEB1, ZNF143, REST, SOX8, SP1, NEUROD1, CTCF, SRF, KLF5, PKNOX1, NR2F2, FOXK2, TCF12, E2F1, MEIS2, BHLHE40, OLIG2
Column: Supplemental_Table_5.xlsx-Table5_motifbreakR-Unnamed_6

Genes (93): ASCL1, KDM4A, TF, SIN3B, ZEB2, MEIS2, SMC3, DEAF1, ZKSCAN1, SIN3A, SRF, TBR1, CTCF, MAZ, RB1, CHD4, CREB1, RAD21, NRF1, NR3C1, GATA4, NR2F1, TCF12, ZNF592, E2F1, SP4, ZHX1, NFIB, ZNF143, ASH2L, MEF2A, ARID3A, EWSR1, ARNT, ZBTB7B, MITF, BMI1, YY1, BHLHE40, CLOCK, HNRNPK, ZNF207, BRD4, SREBF2, NCOR1, PKNOX1, BHLHE41, ZNF384, EHMT2, GMEB1, SIX4, ASH1L, TRIM28, ZNF24, SMARCA5, NR2F2, ZNF318, YBX3, RELB, FOXK2, GABPB1, BRCA1, EGR1, BCL11A, ZNF407, GATAD2B, KAT2B, ZSCAN29, SOX8, REST, EED, GATAD2A, NONO, YBX1, NFIC, NCOA2, SKIL, CREM, HCFC1, NEUROD1, ARID1B, DPF2, KLF16, KLF5, ZFP91, ZEB1, TAF1, ATF7, SP1, SATB2, OLIG2, SIRT1, CC2D1A
Column: Supplemental_Table_4.xlsx-Supplemental_Table_4-Table_S4_ASB_variants_Summary_of_all_ASB_variants_with_a_nominal_p-value_0_05_Positive_log2FC_indicates_a_preference_for_the_ALT_allele

Genes (13): FOXK2, TRIM28, NR2F2, HCFC1, CREB1, ZNF143, SP4, CLOCK, ZHX1, SMC3, TBR1, NRF1, NONO
Column: Supplemental_Fig_3.pdf-1-ATF7

Paper: PMC11444172
